Source: Rummagene, which extracts columns of genes from supplementary tables. Genes are given as human symbols even where the study used another organism, and not in the table's order.

Genes (43): BCL6, BHLHE40, CCR7, CCR8, CD4, CD69, CTLA4, CX3CR1, CXCL13, CXCR3, CXCR6, DUSP4, FCGR3A, FGFBP2, FOXP3, GATA3, GZMA, GZMB, GZMK, HAVCR2, IFNG, IL12A, IL12B, IL13, IL17A, IL21, IL2RA, IL7R, LAG3, LAYN, MYADM, PDCD1, SELL, STAT1, STAT3, STAT4, STAT5A, STAT5B, STAT6, TBX21, TGFB1, TNF, TNFRSF9
Column: cbm-40-cbm230517.nxml-Table_2-Gene_markers

Genes (413): ABCA13, ABCC3, ABCC8, ACOT9, ADAMTSL4, ADGRE5, ADPRS, AGTRAP, ANG, ANGPTL2, ANXA1, ANXA5, APOL4, ARAP3, ARL3, ARL4C, ARPP21, ASB13, ASPM, ATF5, ATP1A1, BCL2L12, BGN, BIRC5, BTN2A2, C11orf21, C8orf88, CABP4, CALN1, CAMSAP3, CAPN1, CATSPER1, CAVIN1, CCDC152, CCDC18, CCN4, CCNA2, CCNB1, CCNB2, CD101, CD109, CD248, CD58, CDC20, CDCA2, CDCA8, CDHR1, CEBPG, CENPE, CEP112, CEP135, CEP55, CFAP298, CFAP45, CHEK2, CHI3L1, CHI3L2, CHPF2, CIITA, CLCF1, CLEC18A, CLEC18B, CLEC18C, CLIC1, CMTM6, CNPY4, CNRIP1, COL4A1, COL4A2, COLGALT1, CPEB3, CPSF4, CROT, CRTAC1, CRY2, CRYL1, CSMD3, CUEDC2, CUL7, CYP27A1, DCTD, DEPDC1, DEPP1, DGCR6, DHH, DLGAP5, DNAI4, DRC12, DSN1, DTX2, DUSP10, DYRK3, DZIP1L, E2F7, ECE1, EDEM2, EFNB1, EHD2, EMILIN1, EMILIN2, EMILIN3, EMP3, EN1, ERF, ESX1, ETV2, EVA1B, F11R, FAM110B, FAM111A, FAM133A, FAM20C, FAM91A1, FBLN7, FBXO39, FBXO4, FBXW4, FCGR2C, FHDC1, FHL3, FIRRM, FKBP10, FLNA, FLRT1, FNDC3B, FRA10AC1, FRMD8, FSBP, FSTL1, FSTL5, FUCA2, FXYD6, FZD2, GADD45A, GALNS, GALNT5, GALNT7, GAS2L3, GATA4, GDF15, GJC1, GLA, GLUD1, GNB2, GNG12, GNG5, GPR141, GPX7, GRID1, H1-2, H2AX, H2BC11, H2BC12, H3C10, H3C6, H3C8, HDDC2, HELZ2, HERC6, HJURP, HOXA1, HOXA3, HOXA4, HOXA7, HOXB13, HOXC10, HOXC4, HOXC6, HOXD10, HOXD4, HPS3, HPSE2, HSPB1, IER5, IFI30, IFITM10, IFITM3, IFNGR2, IFT122, IFT25, IFT56, IGF2BP2, IGF2BP3, IGFBP2, IL10RB, IQGAP1, IQGAP2, IQGAP3, IRX5, ISL2, ITGA5, ITGB3BP, ITPRIPL1, KANK2, KCNN4, KHDRBS2, KHNYN, KIF14, KIF20A, KIF23, KIF2C, KIF4A, KNTC1, KRT75, KTI12, LAMA2, LATS2, LGR6, LPIN3, LSP1, LUZP2, MACC1, MAP2K3, MAP3K1, MAP3K20, MAST2, MBD2, MBNL3, MBOAT1, MCM8, MED8, MELK, MFAP2, MGAT4C, MGME1, MKX, MMP14, MORN4, MOV10, MRPL43, MSN, MTBP, MTMR11, MX1, MYBPH, MYCBP, MYD88, MYL12A, MYOD1, NADK, NBPF8, NCAPG, NDC80, NDST4, NME1-NME2, NMI, NMRAL1, NNMT, NOG, NPEPL1, NPIPA7, NUAK2, OAT, ORC1, OSR2, OTP, P3H1, PABPC1L, PASK, PBX3, PCOLCE, PEA15, PHETA2, PHEX, PHTF1, PI4K2B, PID1, PIK3C2G, PIM1, PLAC8, PLAT, PLCE1, PLEKHA4, PLOD1, PLOD3, PLP2, PLSCR1, POGLUT3, POLQ, PPM1L, PPP4C, PRSS33, PRXL2C, PSRC1, PTGFRN, PTPN2, PTPN22, PTTG1, PYGL, RAB32, RAB42, RAD54B, RAD54L, RAP2A, RASL10A, RDH5, RDM1, REEP4, RESF1, REST, REXO2, RGMB, RGR, RGS16, RGS19, RHBG, RHOQ, RNASE4, ROR1, RPL3, RTN3, RYR3, S100A11, SBNO2, SCMH1, SCNN1B, SDF4, SEC16B, SEMA4G, SEPTIN9, SERPINA3, SERPINA5, SERPINB8, SERPINF1, SFRP2, SGSM1, SHCBP1, SHISA5, SHISAL2A, SHMT1, SHOX2, SIPA1L3, SKA1, SKIDA1, SLC10A3, SLC16A1, SLC16A9, SLC25A37, SLC25A43, SLC25A45, SLC25A48, SLC27A3, SLC30A7, SLC66A1, SLC8B1, SLF1, SMC4, SMIM45, SMS, SNAPC2, SPATS2L, SPC24, SPHKAP, SSTR2, STEAP3, SULF2, SWAP70, SYDE1, TACC3, TAF7L, TAS1R1, TBC1D1, TCEAL2, TCF19, TCF23, TEAD2, TENT5B, TEX26, TFRC, TGIF1, TIFA, TIMP1, TK1, TM7SF2, TMEM106C, TMEM121B, TMEM165, TMEM230, TMEM39B, TMEM71, TMSB10, TMT1B, TNFAIP8, TNFRSF11B, TP53I13, TRIP10, TRNAU1AP, TRPM8, TTF2, TUB, TUFT1, TXLNA, UBALD2, UBE2J2, UBL4A, UBXN1, ULBP3, ULK4, UNC45A, VASN, VKORC1, WASF3, WBP2, WDR62, WDR77, WEE1, ZDHHC12, ZDHHC22, ZNF217, ZNF32, ZNF599, ZNF600, ZNF648
Column: cbm-40-cbm230517-s001.xlsx-Table_S8-Unnamed_2

Genes (428): ABCA13, ACTL10, ADGRE5, ADPRS, AGBL2, AGTRAP, AK2, AKIRIN1, ALG14, ALG6, ANG, ANTXR2, ANXA2R, ANXA5, APOBEC3F, APOL4, ARHGEF1, ARL3, ASB13, ATAD3A, ATG4C, ATP5F1C, ATP5PB, BCAS2, BCL10, BCL2L12, BID, BIK, BMP2, BRCA1, C19orf44, C1orf174, CA3, CABP4, CACNG2, CALN1, CAMSAP3, CAPZA1, CASP2, CC2D1B, CCDC18, CD2AP, CD58, CDC42BPG, CDK11B, CDKN2C, CEP135, CEPT1, CHGB, CHPF2, CHST2, CIMAP3, CLCC1, CLEC18B, CLIC4, CNN3, CNPY4, CNRIP1, CNTRL, COLGALT1, COQ8B, CPSF4, CREB5, CROT, CRTAC1, CRY2, CRYZ, CSDC2, CTBS, CUEDC2, CYP27B1, CYTL1, DAP, DCTD, DDOST, DEAF1, DIRAS3, DMRTA2, DNAI4, DNALI1, DOK4, DPP9, DPY19L1, DTX2, ECE1, ECHDC2, EIF3I, ELFN2, EMILIN3, ENPP1, EPOP, ERF, ERI1, EVA1B, FAAP20, FAH, FAM111A, FAM114A1, FAM133A, FBXW4, FCHSD1, FGFRL1, FHL3, FHOD1, FIRRM, FKBP10, FLNA, FLNC, FNDC11, FNDC3B, FPGT, FUT4, FZD6, GABBR1, GALNT2, GALNT3, GALNT7, GAS2L3, GAS7, GATA5, GATAD1, GHITM, GLP1R, GNAI3, GNAL, GNB2, GNG12, GNG5, GPBP1L1, GRIN3A, GSAP, GTF2IRD2, H2AC11, H2AX, H2BC11, H2BC12, H3C8, H4C9, HDAC1, HDDC2, HECTD3, HFE, HK2, HMGB2, HMGN2, HOXA3, HOXA4, HOXB13, HOXC10, HOXC4, HOXC6, HSPB1, HTR2A, IFI44, IFITM3, IFNLR1, IFT122, IFT25, IFT56, IGF2BP2, IGFBP3, IGFLR1, IL13RA1, IPO13, IQCC, IQGAP1, ISL2, ITGA2, ITGB3BP, ITPKC, ITPRIPL1, JPH4, KCNIP2, KDELR1, KHNYN, KLHL27, KTI12, LAMTOR5, LATS2, LHFPL2, LIPC, LOXL3, LPO, LRCH4, LRGUK, LRIT2, LRRC27, LRRC42, LSM10, LTBR, LYPLAL1, MAGEB17, MAGEH1, MAGOH, MAN2A1, MBD2, MCUB, MED8, MGAT4C, MGST2, MICOS10, MIS18BP1, MKNK2, MNS1, MOB1A, MOB3C, MORN4, MOV10, MSN, MTHFS, MUTYH, MYBPH, MYCBP, MYD88, MYL12A, MYO1C, MYO7A, MYO9B, NADK, NALF1, NBPF1, NBPF8, NCAPD2, NDE1, NDST4, NKX2-5, NKX6-3, NOD1, NOG, NPHP1, NRDC, NRSN1, NSG1, NSG2, NSUN7, NUDT19, OLFML3, OMA1, OSR2, OTP, OXTR, P3H1, P3H2, PADI1, PAK3, PANK2, PCOLCE, PDIA4, PEAK3, PHC2, PHETA2, PHEX, PHF11, PHTF1, PIEZO1, PIGT, PLCE1, PLIN3, PLK3, PLOD1, PLPPR3, PMP22, POMGNT1, PPM1L, PPP1R3B, PREX1, PRXL2C, PSMC2, PSRC1, PTGFRN, PTP4A2, PTPRT, PUSL1, PYGL, RAD54B, RAD54L, RAI2, RAP1A, RAP2A, REEP4, REPS2, RER1, REST, REXO2, RFESD, RFFL, RGMB, RGS19, RHOC, RHOQ, RIPPLY2, RNASE4, RPA2, RPAP2, RPF1, RPS6KA1, RRAGC, RTCA, S100PBP, SAMD9L, SCGB3A1, SCP2, SDF4, SDHAF3, SEC22B, SELENOF, SELENON, SEPTIN3, SERPINA5, SERPINB1, SERPINF1, SFRP4, SH3BGRL3, SH3GLB1, SHCBP1, SHISAL2A, SHMT1, SHOX2, SIGLEC14, SIPA1, SIPA1L3, SKIDA1, SLC10A3, SLC11A1, SLC12A9, SLC16A1, SLC1A1, SLC2A4RG, SLC30A7, SLC39A1, SLC4A2, SLC66A1, SLC66A3, SLC8A3, SLC8B1, SLC9A2, SLFNL1, SMG5, SMG9, SMIM45, SMS, SNRNP40, SP100, SPATA1, SPATA17, SPATA6, SPATS2L, SPHKAP, SPRY1, SRSF11, SSTR2, ST7L, STAR, STEAP3, STK3, STK38, STXBP3, SVOP, SWAP70, SYDE1, TAF12, TAF13, TBX19, TCEAL2, TCF23, TCF7, TEAD2, TENT5A, TEX19, TGFB2, TGIF1, TLCD3B, TLN1, TMEM147, TMEM209, TMEM230, TMEM234, TMEM255A, TMEM255B, TMEM35B, TMEM50A, TMEM54, TMEM59, TMEM69, TMEM71, TMSB4X, TMUB1, TNC, TNFRSF11B, TP53I13, TPRG1, TRAM1, TRIP10, TRNAU1AP, TSLIG1, TSPO, TTC4, TUB, TXLNA, TXNDC12, UBE2J2, UNC45A, UNC79, UNC80, UNC93B1, UROD, WARS2, WASF3, WBP2, WDR77, WEE1, WRAP73, XKR7, YDJC, ZBTB7B, ZDHHC12, ZDHHC22, ZMPSTE24, ZMYM6, ZNF217, ZNF474, ZNF662, ZNF684, ZNF691, ZNF729, ZNF816, ZNF98, ZZZ3
Column: cbm-40-cbm230517-s001.xlsx-Table_S8-Unnamed_3

Genes (24): ADGRE5, ANXA5, APOL4, CAMSAP3, CNPY4, CRTAC1, FAM111A, FIRRM, FKBP10, FLNA, FNDC3B, GNG5, MGAT4C, MYD88, NOG, PLOD1, PYGL, REEP4, REST, SLC16A1, SYDE1, TGIF1, ZDHHC22, ZNF217
Column: cbm-40-cbm230517-s001.xlsx-Table_S8-Unnamed_4

Paper: PMC11380252
